Source: Rummagene, which extracts columns of genes from supplementary tables. Genes are given as human symbols even where the study used another organism, and not in the table's order.

Genes (5): CYP1A2 CYP2C19 CYP2C9 CYP2D6 CYP3A4
Column: molecules-22-02123.nxml--Isoform_of_Cytochrome
Caption: CYP1A2, CYP2C9, CYP2C19, CYP2D6, and CYP3A4 (the number of the substrates are given in **Table 4**)  The number of chemical structures in the modeling sets used in the studyCYP1A2CYP2C9CYP2C19CYP2D6CYP3A4

Paper: PMC6149875
